Paper: PMC2018708
Source: Rummagene, which extracts columns of genes from supplementary tables. Genes are given as human symbols even where the study used another organism, and not in the table's order.

Column: 1743-7075-4-18.nxml--Melanocortin_receptor
Caption: as MCR antagonists. AgRP only acts on the CNS receptors, MC4R and MC3R (Table **2**)  Melanocortin receptors and their endogenous antagonistsMC1RMC2RMC3RMC4RMC5R
Genes (5): MC1R MC2R MC3R MC4R MC5R
